Paper: PMC3972265
Source: Rummagene, which extracts columns of genes from supplementary tables. Genes are given as human symbols even where the study used another organism, and not in the table's order.

Column: nihms533710.nxml--Causative
Caption: diagnosis we selected sibling cases with no known primary mutations from 10 different families (**Table 1**)  Primay causal mutations and clinical phenotypes of 10 sibships with diagnosis of a “nephronophthisis-related ciliopathy”Highlights denote known NPHP-RC genes (blue) and known NPHP-RC phenocopying genes (red)INVS/NPHP2NPHP4BBS1BBS9ALMS1SLC4A1AGXTeINPP5E-
Genes (7): AGXT, ALMS1, BBS1, BBS9, INPP5E, NPHP4, SLC4A1
